Paper: PMC9986671 (part 22 of 57)
Source: Rummagene, which extracts columns of genes from supplementary tables. Genes are given as human symbols even where the study used another organism, and not in the table's order.

Column: 41598_2023_30892_MOESM3_ESM.xlsx-GSE5281-Unnamed_1538
Caption: infection (Fig. 1a and Supplementary 1). Pathway Analysis of upregulated genes showed AGE-RAGE and p5**3**  Supplementary Information 3
Genes (6): DZANK1 FAM162A RUNDC1 THUMPD3 TMEM38A TMEM68

Column: 41598_2023_30892_MOESM3_ESM.xlsx-GSE5281-Unnamed_1540
Caption: infection (Fig. 1a and Supplementary 1). Pathway Analysis of upregulated genes showed AGE-RAGE and p5**3**  Supplementary Information 3
Genes (6): CLPTM1 MMACHC NANOS1 SEC63 TBL1X TRAPPC2L

Column: 41598_2023_30892_MOESM3_ESM.xlsx-GSE5281-Unnamed_1541
Caption: infection (Fig. 1a and Supplementary 1). Pathway Analysis of upregulated genes showed AGE-RAGE and p5**3**  Supplementary Information 3
Genes (6): KDM2A LACTB2 METAP1 NCDN PHYH RANBP2

Column: 41598_2023_30892_MOESM3_ESM.xlsx-GSE5281-Unnamed_1542
Caption: infection (Fig. 1a and Supplementary 1). Pathway Analysis of upregulated genes showed AGE-RAGE and p5**3**  Supplementary Information 3
Genes (6): NOSIP PPP1R3B RANBP1 SRSF10 SZT2 TRMT61B

Column: 41598_2023_30892_MOESM3_ESM.xlsx-GSE5281-Unnamed_1543
Caption: infection (Fig. 1a and Supplementary 1). Pathway Analysis of upregulated genes showed AGE-RAGE and p5**3**  Supplementary Information 3
Genes (6): ALG13 LMO4 METAP2 PPP1R3E RANBP9 SRSF11

Column: 41598_2023_30892_MOESM3_ESM.xlsx-GSE5281-Unnamed_1544
Caption: infection (Fig. 1a and Supplementary 1). Pathway Analysis of upregulated genes showed AGE-RAGE and p5**3**  Supplementary Information 3
Genes (6): NKTR PRPF4 RANBP6 SPATA13 TP53RK TUG1

Column: 41598_2023_30892_MOESM3_ESM.xlsx-GSE5281-Unnamed_1545
Caption: infection (Fig. 1a and Supplementary 1). Pathway Analysis of upregulated genes showed AGE-RAGE and p5**3**  Supplementary Information 3
Genes (5): CD2BP2 FAM161B GDE1 LZTFL1 TRMT10C

Column: 41598_2023_30892_MOESM3_ESM.xlsx-GSE5281-Unnamed_1546
Caption: infection (Fig. 1a and Supplementary 1). Pathway Analysis of upregulated genes showed AGE-RAGE and p5**3**  Supplementary Information 3
Genes (6): CCNO CTNNB1 PWP1 TUFM USP9X XPR1

Column: 41598_2023_30892_MOESM3_ESM.xlsx-GSE5281-Unnamed_1547
Caption: infection (Fig. 1a and Supplementary 1). Pathway Analysis of upregulated genes showed AGE-RAGE and p5**3**  Supplementary Information 3
Genes (6): CCT6B DMAC2L IDI1 PACRGL TMCO1 TRIP12

Column: 41598_2023_30892_MOESM3_ESM.xlsx-GSE5281-Unnamed_1548
Caption: infection (Fig. 1a and Supplementary 1). Pathway Analysis of upregulated genes showed AGE-RAGE and p5**3**  Supplementary Information 3
Genes (6): BYSL FAM161A GOLGA4 PRPF31 RPRD1B TGOLN2

Column: 41598_2023_30892_MOESM3_ESM.xlsx-GSE5281-Unnamed_1549
Caption: infection (Fig. 1a and Supplementary 1). Pathway Analysis of upregulated genes showed AGE-RAGE and p5**3**  Supplementary Information 3
Genes (6): ABT1 ATP5F1E B9D1 FAM161B SACK1D SPSB2

Column: 41598_2023_30892_MOESM3_ESM.xlsx-GSE5281-Unnamed_1550
Caption: infection (Fig. 1a and Supplementary 1). Pathway Analysis of upregulated genes showed AGE-RAGE and p5**3**  Supplementary Information 3
Genes (6): BPTF ERI2 IDI1 MRPS18A SRRD TOMM5

Column: 41598_2023_30892_MOESM3_ESM.xlsx-GSE5281-Unnamed_1551
Caption: infection (Fig. 1a and Supplementary 1). Pathway Analysis of upregulated genes showed AGE-RAGE and p5**3**  Supplementary Information 3
Genes (6): CLSPN KLHDC4 MRPS18C RAB3GAP1 SURF6 ZBTB20

Column: 41598_2023_30892_MOESM3_ESM.xlsx-GSE5281-Unnamed_1552
Caption: infection (Fig. 1a and Supplementary 1). Pathway Analysis of upregulated genes showed AGE-RAGE and p5**3**  Supplementary Information 3
Genes (6): CBX5 JMJD6 SACK1D TOMM6 TSPAN5 YY1

Column: 41598_2023_30892_MOESM3_ESM.xlsx-GSE5281-Unnamed_1553
Caption: infection (Fig. 1a and Supplementary 1). Pathway Analysis of upregulated genes showed AGE-RAGE and p5**3**  Supplementary Information 3
Genes (5): CTSA GALNT11 KLHDC10 PIM1 RHBDD3

Column: 41598_2023_30892_MOESM3_ESM.xlsx-GSE5281-Unnamed_1554
Caption: infection (Fig. 1a and Supplementary 1). Pathway Analysis of upregulated genes showed AGE-RAGE and p5**3**  Supplementary Information 3
Genes (6): CBX3 HDLBP KLHDC2 PIM3 RRAGA XRCC5

Column: 41598_2023_30892_MOESM3_ESM.xlsx-GSE5281-Unnamed_1555
Caption: infection (Fig. 1a and Supplementary 1). Pathway Analysis of upregulated genes showed AGE-RAGE and p5**3**  Supplementary Information 3
Genes (6): BOLA3 CBX5 NUCKS1 SREK1IP1 XRCC2 ZNF200

Column: 41598_2023_30892_MOESM3_ESM.xlsx-GSE5281-Unnamed_1556
Caption: infection (Fig. 1a and Supplementary 1). Pathway Analysis of upregulated genes showed AGE-RAGE and p5**3**  Supplementary Information 3
Genes (6): AFG1L ARID4B CBX1 EIF2S2 SH3GLB1 SURF4

Column: 41598_2023_30892_MOESM3_ESM.xlsx-GSE5281-Unnamed_1557
Caption: infection (Fig. 1a and Supplementary 1). Pathway Analysis of upregulated genes showed AGE-RAGE and p5**3**  Supplementary Information 3
Genes (5): CRLS1 RASSF8 SLC38A1 TOMM20 VDAC2

Column: 41598_2023_30892_MOESM3_ESM.xlsx-GSE5281-Unnamed_1558
Caption: infection (Fig. 1a and Supplementary 1). Pathway Analysis of upregulated genes showed AGE-RAGE and p5**3**  Supplementary Information 3
Genes (5): AGTPBP1 EFTUD2 PAICS TLX3 TTLL11

Column: 41598_2023_30892_MOESM3_ESM.xlsx-GSE5281-Unnamed_1559
Caption: infection (Fig. 1a and Supplementary 1). Pathway Analysis of upregulated genes showed AGE-RAGE and p5**3**  Supplementary Information 3
Genes (6): ANLN CAPRIN1 CHCHD5 DYNLRB1 EZR UBALD1

Column: 41598_2023_30892_MOESM3_ESM.xlsx-GSE5281-Unnamed_1561
Caption: infection (Fig. 1a and Supplementary 1). Pathway Analysis of upregulated genes showed AGE-RAGE and p5**3**  Supplementary Information 3
Genes (5): BANP MAPKAPK5 PDE8A PYCR3 WNK1

Column: 41598_2023_30892_MOESM3_ESM.xlsx-GSE5281-Unnamed_1564
Caption: infection (Fig. 1a and Supplementary 1). Pathway Analysis of upregulated genes showed AGE-RAGE and p5**3**  Supplementary Information 3
Genes (6): ATP5MC2 HK2 KTI12 PTPRS SAV1 TSC1

Column: 41598_2023_30892_MOESM3_ESM.xlsx-GSE5281-Unnamed_1565
Caption: infection (Fig. 1a and Supplementary 1). Pathway Analysis of upregulated genes showed AGE-RAGE and p5**3**  Supplementary Information 3
Genes (5): ACADSB ATXN1 HS2ST1 MAU2 USPL1

Column: 41598_2023_30892_MOESM3_ESM.xlsx-GSE5281-Unnamed_1566
Caption: infection (Fig. 1a and Supplementary 1). Pathway Analysis of upregulated genes showed AGE-RAGE and p5**3**  Supplementary Information 3
Genes (6): BRCA1 IRF2BPL PREPL SNAPC1 THEM6 UBAC2

Column: 41598_2023_30892_MOESM3_ESM.xlsx-GSE5281-Unnamed_1567
Caption: infection (Fig. 1a and Supplementary 1). Pathway Analysis of upregulated genes showed AGE-RAGE and p5**3**  Supplementary Information 3
Genes (6): FLCN KIF17 MANF PPP2R5E SLC38A2 TMEM138

Column: 41598_2023_30892_MOESM3_ESM.xlsx-GSE5281-Unnamed_1568
Caption: infection (Fig. 1a and Supplementary 1). Pathway Analysis of upregulated genes showed AGE-RAGE and p5**3**  Supplementary Information 3
Genes (6): CYP2R1 GOT2 RPL7L1 SPRED2 SPTLC2 STAG1

Column: 41598_2023_30892_MOESM3_ESM.xlsx-GSE5281-Unnamed_1569
Caption: infection (Fig. 1a and Supplementary 1). Pathway Analysis of upregulated genes showed AGE-RAGE and p5**3**  Supplementary Information 3
Genes (6): CTSH KDM6A PPP2R5E STAG2 TIPRL ZBTB11

Column: 41598_2023_30892_MOESM3_ESM.xlsx-GSE5281-Unnamed_1570
Caption: infection (Fig. 1a and Supplementary 1). Pathway Analysis of upregulated genes showed AGE-RAGE and p5**3**  Supplementary Information 3
Genes (6): ANP32E H2AZ1 ISCU NXPE3 QKI SNAPC3

Column: 41598_2023_30892_MOESM3_ESM.xlsx-GSE5281-Unnamed_1571
Caption: infection (Fig. 1a and Supplementary 1). Pathway Analysis of upregulated genes showed AGE-RAGE and p5**3**  Supplementary Information 3
Genes (6): AKTIP ATP6V1A KDM6A TMEM11 TYW2 VKORC1

Column: 41598_2023_30892_MOESM3_ESM.xlsx-GSE5281-Unnamed_1572
Caption: infection (Fig. 1a and Supplementary 1). Pathway Analysis of upregulated genes showed AGE-RAGE and p5**3**  Supplementary Information 3
Genes (6): CREBRF DNAJC24 H2AX MACROH2A1 TMEM18 ZFR

Column: 41598_2023_30892_MOESM3_ESM.xlsx-GSE5281-Unnamed_1573
Caption: infection (Fig. 1a and Supplementary 1). Pathway Analysis of upregulated genes showed AGE-RAGE and p5**3**  Supplementary Information 3
Genes (6): AKR1A1 DTX4 H2AZ1 H2AZ2 NFE2L1 TRMT13

Column: 41598_2023_30892_MOESM3_ESM.xlsx-GSE5281-Unnamed_1574
Caption: infection (Fig. 1a and Supplementary 1). Pathway Analysis of upregulated genes showed AGE-RAGE and p5**3**  Supplementary Information 3
Genes (5): ATP5PB DNAJC27 NFE2L2 SPATS2 TRMT11

Column: 41598_2023_30892_MOESM3_ESM.xlsx-GSE5281-Unnamed_1575
Caption: infection (Fig. 1a and Supplementary 1). Pathway Analysis of upregulated genes showed AGE-RAGE and p5**3**  Supplementary Information 3
Genes (6): ANO6 ANP32B DPP3 H2AX RFT1 SLC25A3

Column: 41598_2023_30892_MOESM3_ESM.xlsx-GSE5281-Unnamed_1576
Caption: infection (Fig. 1a and Supplementary 1). Pathway Analysis of upregulated genes showed AGE-RAGE and p5**3**  Supplementary Information 3
Genes (5): DPP8 HBS1L HSP90AB1 NBPF1 SAFB

Column: 41598_2023_30892_MOESM3_ESM.xlsx-GSE5281-Unnamed_1577
Caption: infection (Fig. 1a and Supplementary 1). Pathway Analysis of upregulated genes showed AGE-RAGE and p5**3**  Supplementary Information 3
Genes (5): EFCAB14 FASTKD2 HAGH SUPT3H TRAPPC6B

Column: 41598_2023_30892_MOESM3_ESM.xlsx-GSE5281-Unnamed_1578
Caption: infection (Fig. 1a and Supplementary 1). Pathway Analysis of upregulated genes showed AGE-RAGE and p5**3**  Supplementary Information 3
Genes (6): CTTN DPP9 FUNDC2 GDI2 MTREX RASA1

Column: 41598_2023_30892_MOESM3_ESM.xlsx-GSE5281-Unnamed_1579
Caption: infection (Fig. 1a and Supplementary 1). Pathway Analysis of upregulated genes showed AGE-RAGE and p5**3**  Supplementary Information 3
Genes (5): FAF2 FUNDC1 KIF2A STOML2 TMEM128

Column: 41598_2023_30892_MOESM3_ESM.xlsx-GSE5281-Unnamed_1580
Caption: infection (Fig. 1a and Supplementary 1). Pathway Analysis of upregulated genes showed AGE-RAGE and p5**3**  Supplementary Information 3
Genes (6): ATF6B CD47 NCK1 PFDN2 SUDS3 TSLIG1

Column: 41598_2023_30892_MOESM3_ESM.xlsx-GSE5281-Unnamed_1581
Caption: infection (Fig. 1a and Supplementary 1). Pathway Analysis of upregulated genes showed AGE-RAGE and p5**3**  Supplementary Information 3
Genes (5): CD46 DMAP1 EPM2AIP1 NDUFC1 PFDN4

Column: 41598_2023_30892_MOESM3_ESM.xlsx-GSE5281-Unnamed_1582
Caption: infection (Fig. 1a and Supplementary 1). Pathway Analysis of upregulated genes showed AGE-RAGE and p5**3**  Supplementary Information 3
Genes (6): ETFDH LNP1 MTRF1L PFDN5 ZC3H15 ZMYM2

Column: 41598_2023_30892_MOESM3_ESM.xlsx-GSE5281-Unnamed_1583
Caption: infection (Fig. 1a and Supplementary 1). Pathway Analysis of upregulated genes showed AGE-RAGE and p5**3**  Supplementary Information 3
Genes (6): HINT2 HSPA9 MAPK9 MTREX SLC25A4 STX17

Column: 41598_2023_30892_MOESM3_ESM.xlsx-GSE5281-Unnamed_1584
Caption: infection (Fig. 1a and Supplementary 1). Pathway Analysis of upregulated genes showed AGE-RAGE and p5**3**  Supplementary Information 3
Genes (6): ACBD5 DERL3 HINT3 SEC22C UGP2 VAC14

Column: 41598_2023_30892_MOESM3_ESM.xlsx-GSE5281-Unnamed_1585
Caption: infection (Fig. 1a and Supplementary 1). Pathway Analysis of upregulated genes showed AGE-RAGE and p5**3**  Supplementary Information 3
Genes (6): AUH GNA11 SLC25A6 STOML2 STX18 TBCC

Column: 41598_2023_30892_MOESM3_ESM.xlsx-GSE5281-Unnamed_1586
Caption: infection (Fig. 1a and Supplementary 1). Pathway Analysis of upregulated genes showed AGE-RAGE and p5**3**  Supplementary Information 3
Genes (6): BFAR DERL1 GNA12 GTF3C2 SELENOW ZMYM4

Column: 41598_2023_30892_MOESM3_ESM.xlsx-GSE5281-Unnamed_1587
Caption: infection (Fig. 1a and Supplementary 1). Pathway Analysis of upregulated genes showed AGE-RAGE and p5**3**  Supplementary Information 3
Genes (6): DERL2 DNAJC14 FYRD1 KDM4B NDUFB7 PCF11

Column: 41598_2023_30892_MOESM3_ESM.xlsx-GSE5281-Unnamed_1588
Caption: infection (Fig. 1a and Supplementary 1). Pathway Analysis of upregulated genes showed AGE-RAGE and p5**3**  Supplementary Information 3
Genes (6): ARHGAP26 CDC50A EXOSC5 GNA13 NDUFB6 NKIRAS1

Column: 41598_2023_30892_MOESM3_ESM.xlsx-GSE5281-Unnamed_1589
Caption: infection (Fig. 1a and Supplementary 1). Pathway Analysis of upregulated genes showed AGE-RAGE and p5**3**  Supplementary Information 3
Genes (6): AZIN1 CAMK2N2 FAM168B JPT1 PPM1L ZMYM5

Column: 41598_2023_30892_MOESM3_ESM.xlsx-GSE5281-Unnamed_1590
Caption: infection (Fig. 1a and Supplementary 1). Pathway Analysis of upregulated genes showed AGE-RAGE and p5**3**  Supplementary Information 3
Genes (6): GPC1 MAK16 NMRAL1 RNF113A RSPRY1 WEE1

Column: 41598_2023_30892_MOESM3_ESM.xlsx-GSE5281-Unnamed_1591
Caption: infection (Fig. 1a and Supplementary 1). Pathway Analysis of upregulated genes showed AGE-RAGE and p5**3**  Supplementary Information 3
Genes (6): CD58 NDUFB2 NR4A2 PRMT5 TDRKH UGP2

Column: 41598_2023_30892_MOESM3_ESM.xlsx-GSE5281-Unnamed_1592
Caption: infection (Fig. 1a and Supplementary 1). Pathway Analysis of upregulated genes showed AGE-RAGE and p5**3**  Supplementary Information 3
Genes (5): EXOSC3 FER MAPK6 NDUFB1 PRMT7

Column: 41598_2023_30892_MOESM3_ESM.xlsx-GSE5281-Unnamed_1593
Caption: infection (Fig. 1a and Supplementary 1). Pathway Analysis of upregulated genes showed AGE-RAGE and p5**3**  Supplementary Information 3
Genes (6): CDC50A EXOSC2 MAPKBP1 NR4A3 PPM1J PRMT1

Column: 41598_2023_30892_MOESM3_ESM.xlsx-GSE5281-Unnamed_1594
Caption: infection (Fig. 1a and Supplementary 1). Pathway Analysis of upregulated genes showed AGE-RAGE and p5**3**  Supplementary Information 3
Genes (5): ATG16L1 GHITM JPT1 PPM1K TSC22D2

Column: 41598_2023_30892_MOESM3_ESM.xlsx-GSE5281-Unnamed_1595
Caption: infection (Fig. 1a and Supplementary 1). Pathway Analysis of upregulated genes showed AGE-RAGE and p5**3**  Supplementary Information 3
Genes (5): PPM1G RPA2 RPUSD4 TMEM116 TMEM97

Column: 41598_2023_30892_MOESM3_ESM.xlsx-GSE5281-Unnamed_1596
Caption: infection (Fig. 1a and Supplementary 1). Pathway Analysis of upregulated genes showed AGE-RAGE and p5**3**  Supplementary Information 3
Genes (6): PARD6A POC1B-GALNT4 RBM12B RSRC2 TMEM91 TMEM97

Column: 41598_2023_30892_MOESM3_ESM.xlsx-GSE5281-Unnamed_1597
Caption: infection (Fig. 1a and Supplementary 1). Pathway Analysis of upregulated genes showed AGE-RAGE and p5**3**  Supplementary Information 3
Genes (5): DPY19L4 NFKBIB RETREG3 TP53INP2 WAC

Column: 41598_2023_30892_MOESM3_ESM.xlsx-GSE5281-Unnamed_1598
Caption: infection (Fig. 1a and Supplementary 1). Pathway Analysis of upregulated genes showed AGE-RAGE and p5**3**  Supplementary Information 3
Genes (6): B4GALT3 DCLRE1A PSMD8 RABGEF1 SAP18 UMPS

Column: 41598_2023_30892_MOESM3_ESM.xlsx-GSE5281-Unnamed_1599
Caption: infection (Fig. 1a and Supplementary 1). Pathway Analysis of upregulated genes showed AGE-RAGE and p5**3**  Supplementary Information 3
Genes (6): ATP6V0C LRRC8A PSMD4 PSMD9 SCARB1 USP36

Column: 41598_2023_30892_MOESM3_ESM.xlsx-GSE5281-Unnamed_1600
Caption: infection (Fig. 1a and Supplementary 1). Pathway Analysis of upregulated genes showed AGE-RAGE and p5**3**  Supplementary Information 3
Genes (6): ATP9B MIDN PSMD5 RABGEF1 SCYL3 SLC20A1

Column: 41598_2023_30892_MOESM3_ESM.xlsx-GSE5281-Unnamed_1601
Caption: infection (Fig. 1a and Supplementary 1). Pathway Analysis of upregulated genes showed AGE-RAGE and p5**3**  Supplementary Information 3
Genes (6): DCLRE1C DOCK4 LSM12 SEC23B TMEM8B UQCR10

Column: 41598_2023_30892_MOESM3_ESM.xlsx-GSE5281-Unnamed_1602
Caption: infection (Fig. 1a and Supplementary 1). Pathway Analysis of upregulated genes showed AGE-RAGE and p5**3**  Supplementary Information 3
Genes (6): CYB5B FHOD1 NVL PBLD PSMD6 WDHD1

Column: 41598_2023_30892_MOESM3_ESM.xlsx-GSE5281-Unnamed_1603
Caption: infection (Fig. 1a and Supplementary 1). Pathway Analysis of upregulated genes showed AGE-RAGE and p5**3**  Supplementary Information 3
Genes (6): CTDSPL2 CUX1 GXYLT1 PSMD7 RFX2 SLC12A2

Column: 41598_2023_30892_MOESM3_ESM.xlsx-GSE5281-Unnamed_1604
Caption: infection (Fig. 1a and Supplementary 1). Pathway Analysis of upregulated genes showed AGE-RAGE and p5**3**  Supplementary Information 3
Genes (6): CLGN DICER1 NDUFA7 PSMD4 SHOC2 USP39

Column: 41598_2023_30892_MOESM3_ESM.xlsx-GSE5281-Unnamed_1605
Caption: infection (Fig. 1a and Supplementary 1). Pathway Analysis of upregulated genes showed AGE-RAGE and p5**3**  Supplementary Information 3
Genes (6): DCPS ELAVL1 NDUFA6 PSMD5 RFX1 RGS5

Column: 41598_2023_30892_MOESM3_ESM.xlsx-GSE5281-Unnamed_1606
Caption: infection (Fig. 1a and Supplementary 1). Pathway Analysis of upregulated genes showed AGE-RAGE and p5**3**  Supplementary Information 3
Genes (6): EID1 MAP4K3 MBOAT7 MEF2A RGS2 TMEM101

Column: 41598_2023_30892_MOESM3_ESM.xlsx-GSE5281-Unnamed_1607
Caption: infection (Fig. 1a and Supplementary 1). Pathway Analysis of upregulated genes showed AGE-RAGE and p5**3**  Supplementary Information 3
Genes (5): KHSRP LYSMD3 RANBP3 USP30 WDHD1

Column: 41598_2023_30892_MOESM3_ESM.xlsx-GSE5281-Unnamed_1608
Caption: infection (Fig. 1a and Supplementary 1). Pathway Analysis of upregulated genes showed AGE-RAGE and p5**3**  Supplementary Information 3
Genes (6): H1-2 PRC1 PSME3 RANBP6 RFX5 SLC30A6

Column: 41598_2023_30892_MOESM3_ESM.xlsx-GSE5281-Unnamed_1609
Caption: infection (Fig. 1a and Supplementary 1). Pathway Analysis of upregulated genes showed AGE-RAGE and p5**3**  Supplementary Information 3
Genes (6): CCM2 ERN1 POLG PSME4 RSL1D1 UQCRC2

Column: 41598_2023_30892_MOESM3_ESM.xlsx-GSE5281-Unnamed_1610
Caption: infection (Fig. 1a and Supplementary 1). Pathway Analysis of upregulated genes showed AGE-RAGE and p5**3**  Supplementary Information 3
Genes (6): AHCYL1 DOK1 LETMD1 PSTK TRIP11 UQCRC2

Column: 41598_2023_30892_MOESM3_ESM.xlsx-GSE5281-Unnamed_1611
Caption: infection (Fig. 1a and Supplementary 1). Pathway Analysis of upregulated genes showed AGE-RAGE and p5**3**  Supplementary Information 3
Genes (6): CCNJ CTNNB1 KLF11 LETMD1 PLAAT3 ZNF277

Column: 41598_2023_30892_MOESM3_ESM.xlsx-GSE5281-Unnamed_1612
Caption: infection (Fig. 1a and Supplementary 1). Pathway Analysis of upregulated genes showed AGE-RAGE and p5**3**  Supplementary Information 3
Genes (6): MRPL18 TMEM41A TMX4 TRIP12 USP48 ZNF277

Column: 41598_2023_30892_MOESM3_ESM.xlsx-GSE5281-Unnamed_1613
Caption: infection (Fig. 1a and Supplementary 1). Pathway Analysis of upregulated genes showed AGE-RAGE and p5**3**  Supplementary Information 3
Genes (5): CCNI COPS7A FAU TMX3 TRNAU1AP

Column: 41598_2023_30892_MOESM3_ESM.xlsx-GSE5281-Unnamed_1614
Caption: infection (Fig. 1a and Supplementary 1). Pathway Analysis of upregulated genes showed AGE-RAGE and p5**3**  Supplementary Information 3
Genes (6): ABCB8 HNRNPUL1 MRPL18 RAB3GAP1 SENP2 TMEM41B

Column: 41598_2023_30892_MOESM3_ESM.xlsx-GSE5281-Unnamed_1615
Caption: infection (Fig. 1a and Supplementary 1). Pathway Analysis of upregulated genes showed AGE-RAGE and p5**3**  Supplementary Information 3
Genes (6): CCNH HNRNPUL2 IQGAP1 LATS1 MRPL19 TOMM6

Column: 41598_2023_30892_MOESM3_ESM.xlsx-GSE5281-Unnamed_1616
Caption: infection (Fig. 1a and Supplementary 1). Pathway Analysis of upregulated genes showed AGE-RAGE and p5**3**  Supplementary Information 3
Genes (6): AGAP3 CD8A DDX19A HDLBP MRPL16 THUMPD3

Column: 41598_2023_30892_MOESM3_ESM.xlsx-GSE5281-Unnamed_1617
Caption: infection (Fig. 1a and Supplementary 1). Pathway Analysis of upregulated genes showed AGE-RAGE and p5**3**  Supplementary Information 3
Genes (6): CCNC GEMIN7 LUC7L3 MRPL11 MYNN NUCKS1

Column: 41598_2023_30892_MOESM3_ESM.xlsx-GSE5281-Unnamed_1618
Caption: infection (Fig. 1a and Supplementary 1). Pathway Analysis of upregulated genes showed AGE-RAGE and p5**3**  Supplementary Information 3
Genes (6): ARID4B CYB5D2 GRPEL1 LUC7L2 NCAPG PDS5A

Column: 41598_2023_30892_MOESM3_ESM.xlsx-GSE5281-Unnamed_1619
Caption: infection (Fig. 1a and Supplementary 1). Pathway Analysis of upregulated genes showed AGE-RAGE and p5**3**  Supplementary Information 3
Genes (6): CAMK2D CCAR2 COPS7B RASGRP1 TOMM22 ZBTB7A

Column: 41598_2023_30892_MOESM3_ESM.xlsx-GSE5281-Unnamed_1620
Caption: infection (Fig. 1a and Supplementary 1). Pathway Analysis of upregulated genes showed AGE-RAGE and p5**3**  Supplementary Information 3
Genes (6): CHCHD5 CYB5D1 MRPL15 POLDIP3 TOR1AIP1 ZNF267

Column: 41598_2023_30892_MOESM3_ESM.xlsx-GSE5281-Unnamed_1622
Caption: infection (Fig. 1a and Supplementary 1). Pathway Analysis of upregulated genes showed AGE-RAGE and p5**3**  Supplementary Information 3
Genes (6): CADM2 DEAF1 MRPL12 POGZ SEC62 USP11

Column: 41598_2023_30892_MOESM3_ESM.xlsx-GSE5281-Unnamed_1623
Caption: infection (Fig. 1a and Supplementary 1). Pathway Analysis of upregulated genes showed AGE-RAGE and p5**3**  Supplementary Information 3
Genes (6): CAMTA1 CHCHD1 MRPL13 MRPL28 SEC63 TOB2

Column: 41598_2023_30892_MOESM3_ESM.xlsx-GSE5281-Unnamed_1624
Caption: infection (Fig. 1a and Supplementary 1). Pathway Analysis of upregulated genes showed AGE-RAGE and p5**3**  Supplementary Information 3
Genes (6): DOLK GRPEL1 IMP3 SNUPN TOB1 TSC2

Column: 41598_2023_30892_MOESM3_ESM.xlsx-GSE5281-Unnamed_1625
Caption: infection (Fig. 1a and Supplementary 1). Pathway Analysis of upregulated genes showed AGE-RAGE and p5**3**  Supplementary Information 3
Genes (6): CLK2 EIF1 IWS1 PPP1R3E TSC1 ZNF267

Column: 41598_2023_30892_MOESM3_ESM.xlsx-GSE5281-Unnamed_1626
Caption: infection (Fig. 1a and Supplementary 1). Pathway Analysis of upregulated genes showed AGE-RAGE and p5**3**  Supplementary Information 3
Genes (6): ABTB2 CD2BP2 CTC1 KCTD2 SERGEF U2AF1L4

Column: 41598_2023_30892_MOESM3_ESM.xlsx-GSE5281-Unnamed_1627
Caption: infection (Fig. 1a and Supplementary 1). Pathway Analysis of upregulated genes showed AGE-RAGE and p5**3**  Supplementary Information 3
Genes (5): ATP5PF EIF5 OXA1L PHF19 TFPT

Column: 41598_2023_30892_MOESM3_ESM.xlsx-GSE5281-Unnamed_1628
Caption: infection (Fig. 1a and Supplementary 1). Pathway Analysis of upregulated genes showed AGE-RAGE and p5**3**  Supplementary Information 3
Genes (6): ATP5PD PRR7 REPS1 TDP2 TMEM135 ZNF260

Column: 41598_2023_30892_MOESM3_ESM.xlsx-GSE5281-Unnamed_1629
Caption: infection (Fig. 1a and Supplementary 1). Pathway Analysis of upregulated genes showed AGE-RAGE and p5**3**  Supplementary Information 3
Genes (6): DDX46 MAU2 MRPL27 PTCD3 TDP1 ZMPSTE24

Column: 41598_2023_30892_MOESM3_ESM.xlsx-GSE5281-Unnamed_1630
Caption: infection (Fig. 1a and Supplementary 1). Pathway Analysis of upregulated genes showed AGE-RAGE and p5**3**  Supplementary Information 3
Genes (6): AFF4 AVL9 MRPL21 PREPL RWDD1 TGOLN2

Column: 41598_2023_30892_MOESM3_ESM.xlsx-GSE5281-Unnamed_1631
Caption: infection (Fig. 1a and Supplementary 1). Pathway Analysis of upregulated genes showed AGE-RAGE and p5**3**  Supplementary Information 3
Genes (5): DNAJC30 EIF1 GPHN PTCD2 ZNF254

Column: 41598_2023_30892_MOESM3_ESM.xlsx-GSE5281-Unnamed_1632
Caption: infection (Fig. 1a and Supplementary 1). Pathway Analysis of upregulated genes showed AGE-RAGE and p5**3**  Supplementary Information 3
Genes (6): ATP5F1E CNPPD1 MRPL22 PIGT TMEM138 WTAP

Column: 41598_2023_30892_MOESM3_ESM.xlsx-GSE5281-Unnamed_1633
Caption: infection (Fig. 1a and Supplementary 1). Pathway Analysis of upregulated genes showed AGE-RAGE and p5**3**  Supplementary Information 3
Genes (6): DDX59 ERI2 MRPL30 PIGN RPL7L1 ZNF184

Column: 41598_2023_30892_MOESM3_ESM.xlsx-GSE5281-Unnamed_1634
Caption: infection (Fig. 1a and Supplementary 1). Pathway Analysis of upregulated genes showed AGE-RAGE and p5**3**  Supplementary Information 3
Genes (6): ATP5F1D EIF5 HSDL2 ISCU MRPL37 USP22

Column: 41598_2023_30892_MOESM3_ESM.xlsx-GSE5281-Unnamed_1635
Caption: infection (Fig. 1a and Supplementary 1). Pathway Analysis of upregulated genes showed AGE-RAGE and p5**3**  Supplementary Information 3
Genes (6): ATP6V1A NCBP1 TDP2 TMEM53 TSPAN4 ZFC3H1

Column: 41598_2023_30892_MOESM3_ESM.xlsx-GSE5281-Unnamed_1636
Caption: infection (Fig. 1a and Supplementary 1). Pathway Analysis of upregulated genes showed AGE-RAGE and p5**3**  Supplementary Information 3
Genes (5): ARID3A DDX56 EFCAB6 HIVEP2 PSMG3

Column: 41598_2023_30892_MOESM3_ESM.xlsx-GSE5281-Unnamed_1637
Caption: infection (Fig. 1a and Supplementary 1). Pathway Analysis of upregulated genes showed AGE-RAGE and p5**3**  Supplementary Information 3
Genes (6): AVL9 BTF3L4 CTSA HSPE1 LETM2 MASTL

Column: 41598_2023_30892_MOESM3_ESM.xlsx-GSE5281-Unnamed_1638
Caption: infection (Fig. 1a and Supplementary 1). Pathway Analysis of upregulated genes showed AGE-RAGE and p5**3**  Supplementary Information 3
Genes (6): DDX50 TMEM128 TMEM9B TRMT112 XPNPEP3 XRCC6

Column: 41598_2023_30892_MOESM3_ESM.xlsx-GSE5281-Unnamed_1639
Caption: infection (Fig. 1a and Supplementary 1). Pathway Analysis of upregulated genes showed AGE-RAGE and p5**3**  Supplementary Information 3
Genes (5): MARK3 PIGU SH3BGRL3 SSBP1 XRCC4

Column: 41598_2023_30892_MOESM3_ESM.xlsx-GSE5281-Unnamed_1640
Caption: infection (Fig. 1a and Supplementary 1). Pathway Analysis of upregulated genes showed AGE-RAGE and p5**3**  Supplementary Information 3
Genes (6): HSPA9 LYPLA1 NUP50 PAICS PDE7A PIGT

Column: 41598_2023_30892_MOESM3_ESM.xlsx-GSE5281-Unnamed_1641
Caption: infection (Fig. 1a and Supplementary 1). Pathway Analysis of upregulated genes showed AGE-RAGE and p5**3**  Supplementary Information 3
Genes (6): ACBD5 ARMC10 DFFA MRPL38 NDUFS1 SSBP2

Column: 41598_2023_30892_MOESM3_ESM.xlsx-GSE5281-Unnamed_1642
Caption: infection (Fig. 1a and Supplementary 1). Pathway Analysis of upregulated genes showed AGE-RAGE and p5**3**  Supplementary Information 3
Genes (6): ABCE1 ALYREF DCTN5 MRPL39 MRPL47 WNK1

Column: 41598_2023_30892_MOESM3_ESM.xlsx-GSE5281-Unnamed_1643
Caption: infection (Fig. 1a and Supplementary 1). Pathway Analysis of upregulated genes showed AGE-RAGE and p5**3**  Supplementary Information 3
Genes (5): ACER3 ASPSCR1 DCTN4 MRPL36 PSMA5

Column: 41598_2023_30892_MOESM3_ESM.xlsx-GSE5281-Unnamed_1644
Caption: infection (Fig. 1a and Supplementary 1). Pathway Analysis of upregulated genes showed AGE-RAGE and p5**3**  Supplementary Information 3
Genes (5): DDX20 DNAJC11 MRPL35 MRPL50 PAF1

Column: 41598_2023_30892_MOESM3_ESM.xlsx-GSE5281-Unnamed_1645
Caption: infection (Fig. 1a and Supplementary 1). Pathway Analysis of upregulated genes showed AGE-RAGE and p5**3**  Supplementary Information 3
Genes (5): ID3 IFT122 MRPL32 PARN PSMA3

Column: 41598_2023_30892_MOESM3_ESM.xlsx-GSE5281-Unnamed_1646
Caption: infection (Fig. 1a and Supplementary 1). Pathway Analysis of upregulated genes showed AGE-RAGE and p5**3**  Supplementary Information 3
Genes (5): CALM3 CSTF2T MRPL51 TBCC TRMT112

Column: 41598_2023_30892_MOESM3_ESM.xlsx-GSE5281-Unnamed_1647
Caption: infection (Fig. 1a and Supplementary 1). Pathway Analysis of upregulated genes showed AGE-RAGE and p5**3**  Supplementary Information 3
Genes (5): ATOH7 CALM1 DLG1 MRPL42 TMEM33

Column: 41598_2023_30892_MOESM3_ESM.xlsx-GSE5281-Unnamed_1648
Caption: infection (Fig. 1a and Supplementary 1). Pathway Analysis of upregulated genes showed AGE-RAGE and p5**3**  Supplementary Information 3
Genes (5): DLG2 EDRF1 INTS12 PDLIM1 VAMP1

Column: 41598_2023_30892_MOESM3_ESM.xlsx-GSE5281-Unnamed_1650
Caption: infection (Fig. 1a and Supplementary 1). Pathway Analysis of upregulated genes showed AGE-RAGE and p5**3**  Supplementary Information 3
Genes (5): AP2A1 DLG5 FASTK PIGF SPATA33

Column: 41598_2023_30892_MOESM3_ESM.xlsx-GSE5281-Unnamed_1651
Caption: infection (Fig. 1a and Supplementary 1). Pathway Analysis of upregulated genes showed AGE-RAGE and p5**3**  Supplementary Information 3
Genes (5): ACBD3 DRC8 HTT LARP1B R3HDM1

Column: 41598_2023_30892_MOESM3_ESM.xlsx-GSE5281-Unnamed_1652
Caption: infection (Fig. 1a and Supplementary 1). Pathway Analysis of upregulated genes showed AGE-RAGE and p5**3**  Supplementary Information 3
Genes (5): IFT38 KIF1B MESD NFKBIB PSMB3

Column: 41598_2023_30892_MOESM3_ESM.xlsx-GSE5281-Unnamed_1653
Caption: infection (Fig. 1a and Supplementary 1). Pathway Analysis of upregulated genes showed AGE-RAGE and p5**3**  Supplementary Information 3
Genes (5): ARIH1 B4GALT3 LRRC47 RAN TMEM67

Column: 41598_2023_30892_MOESM3_ESM.xlsx-GSE5281-Unnamed_1654
Caption: infection (Fig. 1a and Supplementary 1). Pathway Analysis of upregulated genes showed AGE-RAGE and p5**3**  Supplementary Information 3
Genes (5): CYFIP1 NXPE3 PSMB1 SCYL3 SS18

Column: 41598_2023_30892_MOESM3_ESM.xlsx-GSE5281-Unnamed_1655
Caption: infection (Fig. 1a and Supplementary 1). Pathway Analysis of upregulated genes showed AGE-RAGE and p5**3**  Supplementary Information 3
Genes (5): CCT2 DOCK4 MICALL2 MRPL49 ZNF174

Column: 41598_2023_30892_MOESM3_ESM.xlsx-GSE5281-Unnamed_1656
Caption: infection (Fig. 1a and Supplementary 1). Pathway Analysis of upregulated genes showed AGE-RAGE and p5**3**  Supplementary Information 3
Genes (5): CLPTM1 MRPL47 SEC13 STMN1 USP31
